Paper: PMC7109122
Source: Rummagene, which extracts columns of genes from supplementary tables. Genes are given as human symbols even where the study used another organism, and not in the table's order.

Column: 41392_2020_143_MOESM1_ESM.docx-0-Symbol
Caption: was explored through a yeast two-hybrid system and mass spectrometry after immunoprecipitation (Supplementary Tables **S1**)  Supplementary material
Genes (9): CCNQ, COPS5, HAUS7, MLYCD, PEX19, PSMD4, RANBP9, RPS16, USP48
